Paper: PMC9616830 (part 6 of 10)
Source: Rummagene, which extracts columns of genes from supplementary tables. Genes are given as human symbols even where the study used another organism, and not in the table's order.

Column: 42003_2022_4093_MOESM3_ESM.csv--PanglaoHs_Interneurons
Caption: efforts, we performed DE analysis on the eight public scRNA-seq datasets presented in Table **1**  Supplementary Data 1
Genes (215): AAK1 ABAT ABCC5 ABR ACBD5 ACSL4 ADARB1 ADCY1 ADCY8 ADGRA1 ADGRL2 ADORA2A AGAP1 AKAP8L APOC3 AQP4 ARHGAP21 ARX ATG12 BACE1 BRINP1 CACNA1E CACNA1I CACNB1 CACNG2 CACNG7 CALB1 CALB2 CALN1 CAMK2A CAMK4 CAMKV CASK CCDC136 CCK CCN2 CDH4 CDHR1 CDK17 CDKL5 CGA CHAT CHN1 CHST1 CLDN9 CPLX1 CPNE5 CRH CRHR1 CXCL14 DCAF7 DDN DEPTOR DHRS3 DISP2 DLGAP1 DLX1 DLX2 DLX5 DNAJC6 DNM3 DZANK1 EID2 ELMO1 EML5 EN1 EOMES ETV1 EVX1 FAM81A FBXO11 FBXW11 FCHSD2 FGF12 FRRS1L FRYL GABBR2 GABRA4 GABRA5 GAD1 GAL GATA2 GDA GNG4 GRIA4 GRIN2D GRM1 HAP1 HIVEP2 HLF HPCAL4 HSPA12A HTR3A IDS IGSF21 ILDR2 INAFM1 ISCA1 ISL1 KCNA2 KCNC1 KCNC2 KCNIP2 KCNK9 KCNMA1 KCNQ5 L1CAM LHX1 LHX3 LHX5 LHX6 LINGO1 LMO3 LPGAT1 LYNX1 LYPD1 MAGEE1 NAT14 NBEA NCALD NDNF NEFM NMB NOS1 NPTXR NPY NRGN NRIP3 NRN1 NRSN2 NTNG1 NXPH1 NXPH4 OPRM1 OXR1 PACSIN1 PARM1 PAX2 PAX6 PCBP3 PCF11 PCP4L1 PCSK2 PDE1A PDE4A PDP1 PIANP PITX1 PITX2 PLCB4 PNOC POU2F2 PRKCB PRKCD PRKCG PSD3 PTPN3 PTPN4 PTPRO PVALB RAB15 RAB26 RAB3B RAMP3 RELN RGMA RGS10 RGS17 RGS7BP RORA RORB RPRML SCAMP1 SCN2B SCN8A SCRT1 SEMA3E SHISA6 SHISA8 SHISA9 SHOX2 SLC12A5 SLC16A1 SLC17A6 SLC17A7 SLC22A15 SLC36A1 SLC5A7 SPOCK3 SPTY2D1 SRGAP1 SRGAP3 SST SURF1 SV2B SYN1 SYNPR SYT13 SYT7 TACR1 TCEAL3 TH TIMELESS TMEM132D TMEM163 TRH TRIM9 TSHB VGF VIP VLDLR VSX2 ZDHHC17 ZDHHC22 ZIC4

Column: 42003_2022_4093_MOESM3_ESM.csv--PanglaoHs_Ionocytes
Caption: efforts, we performed DE analysis on the eight public scRNA-seq datasets presented in Table **1**  Supplementary Data 1
Genes (11): ASCL3 CFTR CLCNKB FOXI1 FOXN4 KCNMA1 SCGB1A1 SLC12A2 SLC9A4 SLC9A7 TFCP2L1

Column: 42003_2022_4093_MOESM3_ESM.csv--PanglaoHs_Juxtaglomerular_cells
Caption: efforts, we performed DE analysis on the eight public scRNA-seq datasets presented in Table **1**  Supplementary Data 1
Genes (6): ACTA2 CNN1 MYH11 REN TH TRPV4

Column: 42003_2022_4093_MOESM3_ESM.csv--PanglaoHs_Keratinocytes
Caption: efforts, we performed DE analysis on the eight public scRNA-seq datasets presented in Table **1**  Supplementary Data 1
Genes (48): ANXA8 AQP3 CALML5 CCL2 CD24 CXCL1 DMKN DSC3 ENTPD2 FGF5 FLG FST GJB3 ICAM1 IL13RA1 IRF3 IVL KPRP KRT1 KRT10 KRT14 KRT15 KRT16 KRT17 KRT36 KRT5 KRT84 LAMA5 LAMC2 LCN2 LGALS7 NGFR PI3 PKP1 PKP3 PLEC REL RIPK4 S100A14 SBSN SFN SGPP1 SIRT7 SPRR1A SPRR1B TFAP2A TGM1 TRIM29

Column: 42003_2022_4093_MOESM3_ESM.csv--PanglaoHs_Kidney_progenitor_cells
Caption: efforts, we performed DE analysis on the eight public scRNA-seq datasets presented in Table **1**  Supplementary Data 1
Genes (7): CITED1 EYA1 OSR1 PAX2 SALL1 SIX2 WT1

Column: 42003_2022_4093_MOESM3_ESM.csv--PanglaoHs_Kupffer_cells
Caption: efforts, we performed DE analysis on the eight public scRNA-seq datasets presented in Table **1**  Supplementary Data 1
Genes (45): ADGRE1 C1QA C1QB C1QC CCR5 CD14 CD163 CD38 CHIT1 CLEC1B CLEC4E CLEC4F CLEC4G CSF1R DNASE1L3 FOLR2 FTL G6PD GPIHBP1 HFE IL1B IRF7 LYZ MARCO MMP13 MNDA MPO MSR1 OSM PLTP PPARA PPARD PROK2 SLC11A1 SLC15A3 SLC40A1 SPIC STARD5 TIMD4 TLR4 TLR9 TNF TREM1 VDR VSIG4

Column: 42003_2022_4093_MOESM3_ESM.csv--PanglaoHs_Langerhans_cells
Caption: efforts, we performed DE analysis on the eight public scRNA-seq datasets presented in Table **1**  Supplementary Data 1
Genes (27): ACHE AHR CCR6 CD1A CD207 CD80 CLDN1 EHF EPCAM FCGR1A FCGR2A GPNMB HLA-DMA HLA-DMB HLA-DQA1 HLA-DQA2 HLA-DQB1 HLA-DQB2 HLA-DQB3 HLA-DRA HLA-DRB1 HLA-DRB5 PRKCB PTPRC TLR2 TLR4 TLR9

Column: 42003_2022_4093_MOESM3_ESM.csv--PanglaoHs_Leydig_cells
Caption: efforts, we performed DE analysis on the eight public scRNA-seq datasets presented in Table **1**  Supplementary Data 1
Genes (54): ACSBG1 ADAM21 ALDH1A1 ALDH1A3 ASS1 CALB2 CFD CXCL10 CYP11A1 CYP17A1 CYP19A1 CYP26B1 DHCR7 DLK1 EDNRA ESRRG FABP9 GAS6 GATA4 GJA1 GPRC6A HSD11B2 HSD17B3 HSD3B1 IGF1 IGF2 IGFBP3 IGFBP5 INHA INHBA INSL3 KISS1 LCN2 LEP LHCGR MAFB MLANA NOS1 NR5A2 PDE8A PLAUR PRLR PTCH1 PTGDS RLN1 RLN2 RLN3 SLC9A8 SMOC2 STAR SULT1E1 TAC1 THBS2 VIT

Column: 42003_2022_4093_MOESM3_ESM.csv--PanglaoHs_Loop_of_Henle_cells
Caption: efforts, we performed DE analysis on the eight public scRNA-seq datasets presented in Table **1**  Supplementary Data 1
Genes (53): ADAMTS5 AQP1 ARC ARID5A ARVCF CALCRL CD40 CDH6 CDKN1C CLCNKA CLDN10 CLDN16 CLDN19 CLDN8 COX4I2 CXCL1 CYP4B1 DACH1 DEFB1 DKK1 DRAM1 ENC1 FABP4 FGA GEM HEY2 IGF1 IRX2 KCNT1 LCN2 LIPG LRRC66 NEK6 NKAIN4 NRGN PARVB PCSK9 PLA2G7 PPP1R1B PTGS2 RGS5 RNF182 SH3RF2 SLC11A2 SLC12A1 SLC12A3 SLC14A2 SMARCD3 SPSB1 THBS1 TNNI1 TRPM7 UMOD

Column: 42003_2022_4093_MOESM3_ESM.csv--PanglaoHs_Luminal_epithelial_cells
Caption: efforts, we performed DE analysis on the eight public scRNA-seq datasets presented in Table **1**  Supplementary Data 1
Genes (48): AGR2 ANKRD30A ANPEP ANXA1 AQP3 AQP5 AR AREG ATP2C2 ATP7B BTG1 CD74 CD9 CDH1 CEBPD CLDN4 DDR1 ESR1 FGFR2 FGFR4 FGG HIF1A HMGA1 KLK3 KRT18 KRT19 KRT23 KRT8 LCN2 LTF MUC1 PGR PIP PROM1 PTH1R RUNX1 SAA2 SERPINA1 SERPINB3 SERPINB4 SLC12A2 SLPI STC2 SYTL2 TNFSF10 UXT WFDC2 WNT5A

Column: 42003_2022_4093_MOESM3_ESM.csv--PanglaoHs_Luteal_cells
Caption: efforts, we performed DE analysis on the eight public scRNA-seq datasets presented in Table **1**  Supplementary Data 1
Genes (27): ADAMTS1 AIF1L AKT1 AVPI1 BCAT1 BHMT CHKA CITED4 CYP11A1 DHCR7 EPDR1 EPHX2 FKBP5 GAMT GAPDH HSD3B1 LHCGR ME1 PGAM1 PLIN5 PMPCB PRLR RORA SDC1 SFRP4 SLC16A2 TMEM86A

Column: 42003_2022_4093_MOESM3_ESM.csv--PanglaoHs_Macrophages
Caption: efforts, we performed DE analysis on the eight public scRNA-seq datasets presented in Table **1**  Supplementary Data 1
Genes (127): ADAM8 ADGRE1 ADGRE5 AHR AIF1 ARL11 C3AR1 C5AR1 CCL2 CCL22 CCL24 CCL3 CCL5 CCL7 CCR2 CCR5 CCR7 CD14 CD163 CD180 CD19 CD200 CD200R1 CD300A CD33 CD36 CD3E CD5L CD68 CD74 CD80 CD83 CD86 CHIT1 CLEC10A CLEC4D CLEC7A CPM CSF1R CTSK CX3CR1 CXCL1 CXCL16 CXCL2 CYBB CYP27A1 CYTH4 DAB2 DNASE1L3 DUSP5 EGLN3 F13A1 FABP4 FCGR1A FCGR3A FGD2 FGL2 FGR FMNL1 FPR1 FUT4 GATA6 GDF15 GPNMB GPR132 GPR171 GPR34 HFE HILPDA HPGD HPGDS IFNAR2 IL1B IRF5 ITGAL ITGAM ITGAX JAML LGALS3 LILRA5 LILRB4 LPCAT2 LYVE1 MAF MMP12 MMP9 MRC1 MS4A4A MS4A6A MS4A7 MYO1G NAAA NCEH1 NR4A3 NRP2 P2RY6 PARP14 PLTP PPARG RAB20 RAB7B RBPJ RGS1 RUNX3 S100A4 S100A8 SAMSN1 SCIMP SLAMF7 SLAMF9 SLC11A1 SLC15A3 SLC37A2 SLC7A7 SLCO2B1 SNX20 STAB1 SYK TGFBR1 TLR2 TLR4 TNF TREM2 TREML4 TYROBP UCP2 VSIG4

Column: 42003_2022_4093_MOESM3_ESM.csv--PanglaoHs_Mammary_epithelial_cells
Caption: efforts, we performed DE analysis on the eight public scRNA-seq datasets presented in Table **1**  Supplementary Data 1
Genes (43): ABCG2 ALDH1A3 ANO1 BTN1A1 BTN2A2 BTN3A1 CDH1 CITED1 CLDN1 CLDN4 CSN1S1 CSN2 CSN3 FFAR1 FOXP4 IRF6 KDM3A KRT14 KRT17 KRT18 KRT19 KRT5 KRT7 KRT8 LIF LSR MMP14 NEDD9 NNMT PADI2 PIEZO1 PIP PRLR PYGO2 RARRES1 RUNX2 SERPINB5 SGMS2 SLC30A2 STAT3 SULT1E1 TOX3 WNT5B

Column: 42003_2022_4093_MOESM3_ESM.csv--PanglaoHs_Mast_cells
Caption: efforts, we performed DE analysis on the eight public scRNA-seq datasets presented in Table **1**  Supplementary Data 1
Genes (142): A4GALT ACER3 ACHE ADAMTS9 ADORA3 ARMCX3 ATL2 BBS10 BMPR2 BTK C2 CCDC141 CCL2 CCL7 CCR3 CCR5 CD274 CD55 CDC42BPA CDH9 CFD CFP CHST1 CMA1 COBL COPZ2 CPA1 CPA3 CREB3L1 CRH CSF2RB CSRNP1 CTSG CXCR2 CXCR4 CYP11A1 DAPP1 DCLK3 DDC DGKI DNM3 DUSP1 DYNC2I1 EDNRA ENAH ENO2 ENPP3 ESYT3 EXT1 FCER1A FCER2 GASK1B GNAI1 GNAZ GP1BA GPM6A GPR34 GRIK2 HDC HNMT HPGDS HS2ST1 HS3ST1 HS3ST3A1 HS6ST2 HSD11B1 HSPA13 IDS IL17A IL2RA IL33R IL4 KCNE3 KDELR3 KIT KRT4 LIMA1 LRATD1 LRRC66 LSAMP LTC4S MAOB MCEMP1 MEIS2 MFGE8 MGST2 MILR1 MITF MLPH MRGPRX1 MRGPRX2 MS4A2 NCEH1 NDST2 NEO1 NIBAN2 OAF OPTN OSBPL8 PAPSS2 PCBD1 PCDH7 PCP4L1 PDE1C PLAU PLEK PTGDS RAB27B RAPGEF2 RBFOX1 RGS1 RGS13 RIOK2 RNF128 RNF180 ROR1 SGCE SLA SLC29A1 SLC31A2 SLC45A3 SLC4A4 SLC6A4 SLC7A5 SMARCA1 SMPX SOCS1 SOCS2 SPRED1 ST6GALNAC3 STARD13 STK32B TCF7L1 TIAM2 TPH1 TPSAB1 TPSB2 TPSG1 TRANK1 UNC13B VWA5A ZDHHC13

Column: 42003_2022_4093_MOESM3_ESM.csv--PanglaoHs_Megakaryocytes
Caption: efforts, we performed DE analysis on the eight public scRNA-seq datasets presented in Table **1**  Supplementary Data 1
Genes (48): ACHE ALOX12 CD9 CIB1 CXCR1 CXCR2 CXCR4 EPOR F13A1 FLI1 GATA1 GATA2 GP1BA GP5 GP9 IL21R IL2RA IL6 ITGA2B ITGB3 KIF5B LAT LRP1 MAFG MATK MPL MRTFB NFATC1 PDE6B PECAM1 PF4 PLEK PLK3 PPARG PROX1 RGS18 S100A8 S100A9 SELP SLAMF1 SPON2 SYP TGFB1 TLR9 TREML1 TSPAN9 VEGFA VWF

Column: 42003_2022_4093_MOESM3_ESM.csv--PanglaoHs_Melanocytes
Caption: efforts, we performed DE analysis on the eight public scRNA-seq datasets presented in Table **1**  Supplementary Data 1
Genes (40): AHNAK2 AHR BMI1 BNC2 CRABP1 CTNS DCT DKK3 ENPP1 FILIP1L GPNMB HSPB1 IL24 KLC2 LOXL2 MC1R MEN1 MITF MLANA PAX3 PMEL POMC PPARA PPARD PPARG PRKCA PRKN PTGDS PTN RAB38 SLC45A2 SLK SOX9 TFAP2A TP63 TPH2 TRPM1 TYR TYRP1 ZC3H7A

Column: 42003_2022_4093_MOESM3_ESM.csv--PanglaoHs_Meningeal_cells
Caption: efforts, we performed DE analysis on the eight public scRNA-seq datasets presented in Table **1**  Supplementary Data 1
Genes (17): ALDH1A2 ALX4 BMP7 DCN FOXC1 FOXC2 IGF2 IGFBP2 IL33 LUM NNAT PDGFRA PTGDS SLC47A1 VTN ZIC1 ZIC3

Column: 42003_2022_4093_MOESM3_ESM.csv--PanglaoHs_Merkel_cells
Caption: efforts, we performed DE analysis on the eight public scRNA-seq datasets presented in Table **1**  Supplementary Data 1
Genes (16): ATOH1 CD99 CHGA FLI1 GFI1 GNAI1 ID2 KRT18 KRT20 KRT8 PIEZO2 POU4F3 SOX2 TRPV4 TTF1 VIL1

Column: 42003_2022_4093_MOESM3_ESM.csv--PanglaoHs_Mesangial_cells
Caption: efforts, we performed DE analysis on the eight public scRNA-seq datasets presented in Table **1**  Supplementary Data 1
Genes (57): ACTA2 ACTN1 ADAMTSL4 AKAP12 AMOTL2 ANGPT2 ARID5B CALD1 CCN2 CCR7 CSTB DYRK1A ECM1 EMILIN1 FGF1 FILIP1L FLNA FN1 GATA3 HOPX ITGA8 LATS2 LEF1 LRP5 MAP3K20 MEF2C MIB1 MRC1 MYL9 NCOA2 NOCT NOSTRIN NR4A2 OGT PAWR PDE3A PDGFB PDGFRB PER3 PLA2R1 PLAU PML PTN RASD1 ROCK1 SERPINE2 SFRP2 SH3BGRL SMARCA5 SNCG TBX18 TEK THY1 TNS1 TPM2 TRIP4 YAP1

Column: 42003_2022_4093_MOESM3_ESM.csv--PanglaoHs_Mesothelial_cells
Caption: efforts, we performed DE analysis on the eight public scRNA-seq datasets presented in Table **1**  Supplementary Data 1
Genes (52): ACKR3 ADGRD1 ANO1 AR BCL3 C2 CALB2 CDH1 CDON COBLL1 CRLS1 DES DPP4 DUSP5 EFEMP1 FBXO33 FGF1 FLNC FMO2 FMOD FRAS1 FZD1 GBP2 GSTA3 HAS2 IL17RE KCNAB1 KRT5 KRT6A KRT7 LGALS7 LOX LRRN4 ME1 ME2 MEDAG MSLN MUC16 NPR1 OSR1 PCSK6 PKHD1L1 PTGS2 RARRES2 RASL11A RND1 RSPO1 ST3GAL1 SULF1 THBD TWSG1 WT1

Column: 42003_2022_4093_MOESM3_ESM.csv--PanglaoHs_Microfold_cells
Caption: efforts, we performed DE analysis on the eight public scRNA-seq datasets presented in Table **1**  Supplementary Data 1
Genes (30): AHR ANXA5 CCL20 CTSD CTSH CXCL16 CYBA EHF FABP5 FOSL2 FOXP4 GJB2 GP2 IRF2 IRF6 MARCKSL1 MFGE8 MIER3 MTF1 NFIB NFIC ONECUT2 PGLYRP1 RAC2 RELB SOX8 SPIB TMPRSS2 TNFAIP2 TULP4

Column: 42003_2022_4093_MOESM3_ESM.csv--PanglaoHs_Microglia
Caption: efforts, we performed DE analysis on the eight public scRNA-seq datasets presented in Table **1**  Supplementary Data 1
Genes (71): ADRB2 AEBP1 AIF1 ALDH1A2 APBB1IP BIN2 C1QB C5AR1 CCL3 CCL4 CCR5 CCRL2 CD180 CD40 CD53 CEBPA CLEC10A CLEC3B CMTM6 COLEC12 CSF1R CSF3R CTSS CX3CR1 CYFIP1 CYTH4 EGR1 ENTPD1 FOS GPR183 GPR34 HPGDS IL10RA IL21R ITGAM ITGAX ITGB5 LAG3 LAIR1 LPCAT2 LTC4S MAFB MERTK MRC2 MYO1F OLFML3 P2RX7 P2RY12 P2RY13 P2RY6 PF4 PTAFR PTGDS PTGS1 S100A8 S100A9 SALL1 SKI SLC2A5 SLCO2B1 SPHK1 STING1 SUSD3 TBXAS1 TCIRG1 TFF3 TGFBR1 TMEM119 TREM2 UCP2 VAV1

Column: 42003_2022_4093_MOESM3_ESM.csv--PanglaoHs_Monocytes
Caption: efforts, we performed DE analysis on the eight public scRNA-seq datasets presented in Table **1**  Supplementary Data 1
Genes (74): ACE ACP5 ADA2 ADGRE1 APOBEC3A AR CCR2 CD14 CD163 CD33 CD40 CD44 CD48 CD7 CD86 CLEC12A CLEC7A CMKLR1 CSF1R CSF3R CX3CR1 CXCL10 CXCR4 DYSF FCGR1A FCGR2B FCGR3A FCGR3B FCN1 FN1 FUT4 GBP1 GHSR HCK HLA-DRA ICAM1 IDO1 IFIT1 IFIT3 IFITM3 IL1RN IRF7 ITGAL ITGAM ITGAX LTA4H MEFV MGMT MNDA MRC1 MS4A6A MX1 OAS1 PADI4 PECAM1 PLAU PLSCR1 PRTN3 PSAP PTPRC RGS1 S100A4 S100A8 S100A9 SELE SELL SPN TET2 TLR4 TNF TNFRSF14 TNFSF10 VCAN ZFP36L2

Column: 42003_2022_4093_MOESM3_ESM.csv--PanglaoHs_Motor_neurons
Caption: efforts, we performed DE analysis on the eight public scRNA-seq datasets presented in Table **1**  Supplementary Data 1
Genes (13): CHAT EN1 EVX1 EVX2 FGF1 ISL1 ISL2 LHX3 MNX1 NGFR NKX6-1 SIM1 VSX2

Column: 42003_2022_4093_MOESM3_ESM.csv--PanglaoHs_Müller_cells
Caption: efforts, we performed DE analysis on the eight public scRNA-seq datasets presented in Table **1**  Supplementary Data 1
Genes (50): ANXA4 APOE AQP4 ATG4B CA2 CD44 CLU CNR2 COL11A1 COL1A1 COL2A1 COL3A1 COL4A2 COL5A1 COL6A1 COL9A1 CRB1 CROT CRYM DAPL1 DBI DKK3 GLUL GNAI2 GPR37 GSTM5 HES1 IL33 IL6 ITM2B KCNJ10 KCNJ2 KIT PRDX6 RDH10 RLBP1 S100A16 SFTPA1 SLC1A3 SLC38A3 SLC38A5 SLC6A1 SLITRK2 SOX2 SPC25 SYNPR TLR2 VEGFA VSX2 ZBED4

Column: 42003_2022_4093_MOESM3_ESM.csv--PanglaoHs_Myeloid-derived_suppressor_cells
Caption: efforts, we performed DE analysis on the eight public scRNA-seq datasets presented in Table **1**  Supplementary Data 1
Genes (15): ADGRE1 CCR2 CD1D CD33 CD80 CEACAM8 CXCR1 FCGR3A FUT4 ICAM1 IL4R ITGAM S100A4 S100A8 S100A9

Column: 42003_2022_4093_MOESM3_ESM.csv--PanglaoHs_Myoblasts
Caption: efforts, we performed DE analysis on the eight public scRNA-seq datasets presented in Table **1**  Supplementary Data 1
Genes (33): ACHE ADAM12 ANGPT2 ARL4D BRAF CAPN1 CCL2 CDH15 CXCL1 DES EGFR ENO3 FGFR4 FLNC IGF2 LIF MUSK MYD88 MYF5 MYF6 MYOD1 MYOG NGF PAX3 PAX7 PDZRN3 SIX1 STK40 TBX3 TNFRSF12A TPM2 TTN ZBTB16

Column: 42003_2022_4093_MOESM3_ESM.csv--PanglaoHs_Myocytes
Caption: efforts, we performed DE analysis on the eight public scRNA-seq datasets presented in Table **1**  Supplementary Data 1
Genes (88): ACTA1 ACTC1 ACTN2 ACTN3 ADAM12 ANKRD1 ANKRD2 ARHGAP26 CAPZA3 CAV3 CDH15 CHODL CKM CLOCK CMKLR1 CXCR4 DES DLL1 DMD DOCK1 DOCK5 EDN1 ENO3 FHL2 FLNC GATA4 GATA5 IL4 IQSEC1 ITGA3 ITGA7 LAMA2 LAMB1 LDB1 LDB3 MEF2A MEF2B MEF2D MMP2 MMP9 MRC1 MSTN MYF5 MYF6 MYH1 MYH14 MYH4 MYH7 MYH8 MYL1 MYL11 MYOD1 MYOG MYOZ1 NBR1 NEB NID1 NID2 NOTCH3 NPHS1 NPPA NPPB PAX3 PAX7 PLD1 POPDC2 PRKCQ PTGIR PTK2 PXN PYGM SIX1 SIX4 SULF1 TCAP THBS4 TMOD4 TNNC1 TNNC2 TNNI1 TNNI2 TNNT1 TNNT3 TPM2 TRIO TTN WASHC1 WIPF1

Column: 42003_2022_4093_MOESM3_ESM.csv--PanglaoHs_Myoepithelial_cells
Caption: efforts, we performed DE analysis on the eight public scRNA-seq datasets presented in Table **1**  Supplementary Data 1
Genes (26): ACTA2 ACTG2 CA3 CD109 CDH3 CNN1 EGFR FST GRWD1 KRT14 KRT17 KRT5 LAMB3 LAMC2 MDFI MME MYH11 MYL9 MYLK NGFR PXN SERPINB5 SFN SMIM3 SPHK1 TP63

Column: 42003_2022_4093_MOESM3_ESM.csv--PanglaoHs_Myofibroblasts
Caption: efforts, we performed DE analysis on the eight public scRNA-seq datasets presented in Table **1**  Supplementary Data 1
Genes (9): ACTA2 CALD1 CDH11 DES GFAP MYL9 PALLD TAGLN TNS1

Column: 42003_2022_4093_MOESM3_ESM.csv--PanglaoHs_Natural_killer_T_cells
Caption: efforts, we performed DE analysis on the eight public scRNA-seq datasets presented in Table **1**  Supplementary Data 1
Genes (23): CD44 CXCR4 EGR1 GATA3 GZMB IL12RB1 IL12RB2 IL17RA IL2RB ITGB2 KLRB1 MAP3K8 NCAM1 NR4A1 PRF1 RORA S1PR1 SLAMF7 STYK1 TBX21 TCF7 TNFRSF8 ZBTB16

Column: 42003_2022_4093_MOESM3_ESM.csv--PanglaoHs_Neural_stem_precursor_cells
Caption: efforts, we performed DE analysis on the eight public scRNA-seq datasets presented in Table **1**  Supplementary Data 1
Genes (57): ALDOC APOE ARX ASCL2 BARHL2 CBX3 CCND2 DBX1 DCX DLL3 DLX1 DLX2 DLX5 EOMES GFAP HES5 HOPX ID4 IFI44 IFIT1 IGF1R IGFBP3 INAFM2 ISG15 LHX9 MGAT5 NEUROD1 NEUROD4 NEUROG1 NEUROG2 NHLH1 NXPH1 OTX1 P2RX7 PARP12 PBK PITX2 PLEKHH2 POU3F4 PPP1R17 PROM1 PRSS56 RBM3 RND3 S100A6 S100B SHOX2 SLC1A3 SOX1 SOX2 SOX3 SOX9 SP8 SP9 TLR3 TMTC4 TOX3

Column: 42003_2022_4093_MOESM3_ESM.csv--PanglaoHs_Neuroblasts
Caption: efforts, we performed DE analysis on the eight public scRNA-seq datasets presented in Table **1**  Supplementary Data 1
Genes (50): ASCL1 CCKAR CCKBR CNR1 CUX2 DAB1 DCX DLL3 DLX2 DRAXIN EFNA2 EGFR EOMES EPHA4 ERBB4 EZH2 GRM5 IGFBPL1 ISL1 ITGA6 KLK3 LRP8 MAPK7 MARK2 NCAM1 NCAN NES NEUROD1 NEUROG1 NEUROG2 NKX6-1 NTNG1 PBX1 PHF1 POU6F2 PROK2 PROKR2 PROS1 SALL3 SCGN SIRT1 SP8 SP9 TACC3 TRIM32 TSHZ1 TUBB3 VLDLR WT1 ZBED4

Column: 42003_2022_4093_MOESM3_ESM.csv--PanglaoHs_Neuroendocrine_cells
Caption: efforts, we performed DE analysis on the eight public scRNA-seq datasets presented in Table **1**  Supplementary Data 1
Genes (27): ABHD2 ARHGDIG ATXN1 CCDC85C CCK CLASP2 CXCL14 DPF1 DUSP26 FXYD7 GPR88 GRM5 MRTFB NEGR1 NKX2-2 NPY NRGN PDE10A PENK PPP1R1B PRSS12 SCN2B SERPINI1 SFXN5 SPOCK1 SST TAC1

Column: 42003_2022_4093_MOESM3_ESM.csv--PanglaoHs_Neurons
Caption: efforts, we performed DE analysis on the eight public scRNA-seq datasets presented in Table **1**  Supplementary Data 1
Genes (199): AAK1 ABAT ACSL4 AGRP AIM2 AKAP8L AQP1 ARHGDIG ARID4A ATP6V0A1 ATP6V1H AVP B3GAT2 BEX1 BEX2 CACNA2D1 CACNA2D2 CACNB3 CACNB4 CACNG2 CALB1 CALB2 CAMK2N1 CBARP CCDC28B CCK CDK5 CELF6 CHAT CHD6 CHN1 CHODL CLSTN3 CMIP CNRIP1 CNTNAP2 COPG1 CPLX1 CPNE6 CSF3 CSPP1 CTTNBP2 CTXN2 CXCL1 CXCR5 DDN DGKB DIPK1B DISP2 DLG4 DLGAP1 DNER DNM3 DTD1 DUSP26 DYNC1I1 DYNC2I1 DZANK1 ELAVL3 EML5 ENO2 EPO FAM181B FBLN2 FBXW7 FLYWCH1 FMO1 FRRS1L GABBR2 GABRA1 GABRG2 GAD1 GHSR GNAI1 GNG2 GNL3L GPATCH8 GPR162 GPRASP2 GRIA3 GRIA4 GRM5 HAP1 HDAC11 HOXC8 HPCA ICAM5 IFIT3 IGF1 ISL1 KCNC1 KCNK1 KCNMA1 KMT2C LUZP2 MAGEE1 MAP7D2 MATK MATN2 MECP2 MYO5A NAPG NBEA NCALD NDN NECAB2 NECAB3 NEFH NEFM NICN1 NMT1 NPY NRGN NRN1 NRSN2 NWD2 OGFOD1 OMP PABPN1 PACSIN1 PCLO PCP4 PCSK2 PDE1A PNCK PNISR PPP1R14C PPP1R1B PPP1R9A PQBP1 PRMT2 PROX1 PRPH PRUNE2 PTK2B PTPN11 RASGRF1 RB1CC1 RBFOX3 RERE RESP18 RGS17 RGS7BP RHBDD2 RIMS3 RIN1 RIT2 RNF220 RNPC3 RORA RYR2 SACS SAFB SAFB2 SCAMP1 SCN1A SCN2B SCN8A SCRG1 SFSWAP SGIP1 SHISA2 SLC11A1 SLC12A5 SLC17A6 SLC17A7 SLC1A1 SLC30A9 SLC32A1 SLC36A4 SLC6A17 SNAP25 SPOCK3 ST8SIA3 STMN2 STX1A SYNE1 SYNPR SYT5 TCEAL3 TCEAL5 TCEAL6 TESC TFF3 TH TMEM130 TMEM179 TMEM191C TMEM59L TMEM91 TRIP11 TRO TUBB3 VGF VSNL1 ZCCHC12 ZCCHC7 ZIC1 ZMYND11

Column: 42003_2022_4093_MOESM3_ESM.csv--PanglaoHs_Neutrophils
Caption: efforts, we performed DE analysis on the eight public scRNA-seq datasets presented in Table **1**  Supplementary Data 1
Genes (69): ADAM8 ADPGK ARG2 ASPRV1 AZU1 BST1 C5AR1 CAMP CCL3 CCR1 CCRL2 CD14 CD177 CD24 CD33 CEACAM1 CEACAM8 CFP CLEC4D CLEC4E CRP CSF3R CTSG CXCL2 CXCR1 CXCR2 DEFA1 DEFA3 DOCK8 ELANE FCGR1A FCGR3A FUT4 HDC HP IL1B IL1R2 ITGAM ITGAX JAML LCN2 LRG1 LTF LYST LYZ MME MMP8 MMP9 MPO MYLK NCF1 NLRP3 OAS3 OSM PECAM1 PILRA PRTN3 PSTPIP1 PTGS2 S100A4 S100A8 S100A9 SELL SERPINB1 SLC1A5 SNX20 SORL1 TLR2 TREM1

Column: 42003_2022_4093_MOESM3_ESM.csv--PanglaoHs_NK_cells
Caption: efforts, we performed DE analysis on the eight public scRNA-seq datasets presented in Table **1**  Supplementary Data 1
Genes (72): ADAMTS14 AHR CCL3 CCL4 CCL5 CD2 CD244 CD27 CD33 CD3G CD69 CD7 CHSY1 CMA1 CSF2 CST7 CTSW CXCR4 DOCK2 DOK2 DPP4 DUSP2 FCGR3A FGFBP2 FHL2 GNLY GZMA GZMB GZMH GZMK GZMM HMBOX1 HSD11B1 IFNG IL18R1 IL2RB IL2RG IL32 ITGA2 ITGAM ITGAX KIR2DL1 KIR3DL1 KIT KLRB1 KLRC1 KLRC2 KLRD1 KLRF1 KLRG1 KLRK1 LAT LILRB1 NCR1 NCR3 NKG7 PCDH15 PRF1 S100A4 SAMD3 SEMA6D SERPINB9 SH2D2A SIGLEC7 SLAMF6 SLAMF7 STYK1 TBX21 TGFB1 TXK XCL1 XCL2

Column: 42003_2022_4093_MOESM3_ESM.csv--PanglaoHs_Noradrenergic_neurons
Caption: efforts, we performed DE analysis on the eight public scRNA-seq datasets presented in Table **1**  Supplementary Data 1
Genes (8): DBH DDC SLC18A2 SLC18A3 SLC39A11 SLC6A2 SLC9B2 TH

Column: 42003_2022_4093_MOESM3_ESM.csv--PanglaoHs_Nuocytes
Caption: efforts, we performed DE analysis on the eight public scRNA-seq datasets presented in Table **1**  Supplementary Data 1
Genes (12): ARG1 BCL11B CRLF2 GATA3 ICOS IL13 IL17RB IL33R IL5 IL7R PTGDS RORA

Column: 42003_2022_4093_MOESM3_ESM.csv--PanglaoHs_Olfactory_epithelial_cells
Caption: efforts, we performed DE analysis on the eight public scRNA-seq datasets presented in Table **1**  Supplementary Data 1
Genes (131): ABHD16A ABHD3 ACBD7 ACSL6 ACSM4 AK1 ANO2 ARL6 ATF5 B9D1 BORCS7 CACNB3 CALB2 CARNS1 CARTPT CASP6 CBX4 CCDC184 CCDC28B CERS5 CFAP126 CIBAR2 CLDN9 CLGN CLSTN2 CMIP CNGA2 CNGA4 CNPPD1 CNTN4 CTXN3 CWC22 CYB561 DNAJB14 DUSP14 DUSP8 EBF2 EBF3 EFCAB10 EFNA3 EFNA5 ELMOD3 EML2 ENDOD1 FAIM FAM131C FAM81A FETUB FGF12 FLRT1 FSTL5 GADL1 GFY GNAL GNG13 GOLGA7B GRAMD1C H2BC21 HOMER2 IFT43 IFT54 IFT74 IMPDH1 JAKMIP1 KCNA5 KCNC4 KIF9 KIFBP KLHL5 LINGO1 LMAN2L LRRC45 LRRIQ1 MACROD1 MANEA MAPK15 MAPK8IP2 MAPKAP1 MEIG1 MLF1 MYCBP NAT14 NGRN NQO1 NRG1 NXNL2 OMP ORMDL3 OSCP1 PACRG PCOLCE2 PDE1C PDE4A PKIB PPP1R14C RAB3B RARG RD3 RETREG1 RIC8B RIIAD1 RNF121 RNF128 RNF220 RSPH1 RTP1 RTP2 S100A5 SCN4B SCN9A SGPL1 SH3GLB2 SIAH2 SLC16A11 SPA17 SPEF2 SPOCK1 STOM STOML3 TESC THEM6 TMEM107 TOLLIP TRIM66 TSTD1 TTC21A TTC5 TTC9 TTLL3 WDFY1 WDR54

Column: 42003_2022_4093_MOESM3_ESM.csv--PanglaoHs_Oligodendrocyte_progenitor_cells
Caption: efforts, we performed DE analysis on the eight public scRNA-seq datasets presented in Table **1**  Supplementary Data 1
Genes (28): ALDOC ASCL1 C1QL1 CDO1 CNP CSPG4 CSPG5 EPN2 ETV5 FYN GPR17 GPR37L1 KCNIP3 LAD1 LHFPL3 MATN4 NEU4 NKX6-2 NNAT OLIG1 OLIG2 PCDH15 PDGFRA SLC25A47 SOX10 TMEM100 TNR VCAN

Column: 42003_2022_4093_MOESM3_ESM.csv--PanglaoHs_Pericytes
Caption: efforts, we performed DE analysis on the eight public scRNA-seq datasets presented in Table **1**  Supplementary Data 1
Genes (10): ALPL CCN2 COG7 COL1A1 GNB4 HEYL MFGE8 MSX1 MYO1B P2RY14

Column: 42003_2022_4093_MOESM3_ESM.csv--PanglaoHs_Peritubular_myoid_cells
Caption: efforts, we performed DE analysis on the eight public scRNA-seq datasets presented in Table **1**  Supplementary Data 1
Genes (25): ALDH1A3 APOA1 C7 CILP COL15A1 CYP1B1 EPHX1 GSTM3 INTS6 KCNMB1 LAMB2 LAMC3 MYH11 MYL9 MYLIP OSR2 RARRES2 RASD1 RNASE1 SAT2 TMEM98 TPM1 TPM2 TPM4 WNT2B

Column: 42003_2022_4093_MOESM3_ESM.csv--PanglaoHs_Photoreceptor_cells
Caption: efforts, we performed DE analysis on the eight public scRNA-seq datasets presented in Table **1**  Supplementary Data 1
Genes (53): ADAMTS5 B3GALT2 CABP5 CACNA2D3 CACNA2D4 CCDC136 CHGA CNTN4 CNTNAP2 CPLX3 CRX FRMD3 GABRA1 GABRG2 GLS GNB3 GNG13 GPR179 GRM6 HSPA12A ISL1 KCNMA1 LIN7A LRTM1 NDNF NEUROD4 NLK NR2E3 NRL NTNG1 OTX2 PCBP3 PCP2 PDC PDE6G PRKCA PROX1 QPCT RCVRN RD3L RHO RNF152 RNPC3 ROM1 SAG SEBOX STRIP2 STX3 SYNE1 TPBG TRNP1 VSTM2B VSX2

Column: 42003_2022_4093_MOESM3_ESM.csv--PanglaoHs_Pinealocytes
Caption: efforts, we performed DE analysis on the eight public scRNA-seq datasets presented in Table **1**  Supplementary Data 1
Genes (24): AANAT ADRA1B ADRB1 ASMT CACNA1F CHRNA3 CHRNB4 CNGA1 CNGB1 CREM CRX DRD4 GNG13 GNGT1 GNGT2 NEUROD1 PDE10A PDE6B PDE6C PMEPA1 ROM1 SAG SLC6A6 TPH1

Column: 42003_2022_4093_MOESM3_ESM.csv--PanglaoHs_Plasma_cells
Caption: efforts, we performed DE analysis on the eight public scRNA-seq datasets presented in Table **1**  Supplementary Data 1
Genes (65): ABCB9 AMPD1 ANGPT4 BHLHA15 CCR10 CD19 CD24 CD27 CD37 CD38 CD40 CD74 CD79A CD9 CD93 CXCR4 CYCS DENND5B DIABLO EAF2 ENPP1 FCGR2B FCRL2 GNG7 GPR25 GZMB H2AC8 HLA-DOB HTRA2 IL16 IRF4 JCHAIN KCNA3 KCNG2 KLF4 LIME1 MAN1A1 MANEA MAST1 MROH7 MS4A1 MS4A4A MZB1 P2RX5 PAX7 PDK1 PIAS1 PNOC PPIB PRDM1 RASGRP3 REN RGS13 SDC1 SIK1 SPAG4 SSR4 ST6GALNAC4 TGM5 TMEM156 TNFRSF13B TNFRSF17 UGT2B17 ZBP1 ZNF165

Column: 42003_2022_4093_MOESM3_ESM.csv--PanglaoHs_Plasmacytoid_dendritic_cells
Caption: efforts, we performed DE analysis on the eight public scRNA-seq datasets presented in Table **1**  Supplementary Data 1
Genes (55): ARHGAP9 BCL11A BLNK BST2 CARD6 CCR7 CCR9 CD4 CD40 CD80 CD83 CD86 CD8A CDH1 CLEC4C CLEC4G CUX2 CXCR3 CXCR4 DERL3 ERN1 ETV6 GPR183 GRM8 GZMB IGLL1 IL17RB IL3RA IRF5 IRF7 IRF8 ITM2C JCHAIN KLK1 LAMP5 LILRA4 MAP3K2 MAP3K8 MCTP2 MZB1 NIBAN3 NRP1 PACSIN1 PRKCA PTCRA S100A8 SERPINF1 SLC15A4 SPIB TCF4 TLR7 TLR9 TNFSF13B TRADD ZFAT

Column: 42003_2022_4093_MOESM3_ESM.csv--PanglaoHs_Platelets
Caption: efforts, we performed DE analysis on the eight public scRNA-seq datasets presented in Table **1**  Supplementary Data 1
Genes (128): ABCA3 ABCC4 ACKR3 ADAM10 ADGRE5 AGPAT1 ALDH2 ALOX12 ALOX5AP ANGPT1 ARHGAP10 ARHGDIB ATP2A3 ATP8A1 BGLAP BIN2 CA2 CAVIN2 CCL5 CCR1 CCR3 CCR4 CD109 CD226 CD36 CD40 CD40LG CD46 CD69 CD84 CD9 CDKN2D CLEC1B CRLF2 CTSA CXCL14 CXCR4 CYP2U1 DAB2 ERO1A ESAM F11R F13A1 F2R F5 F7 FCGR2A FERMT3 FHL1 GNG11 GP1BA GP1BB GP5 GP9 GPX1 GRAP2 H2BC12 H3C10 HFE HLA-A IL1A IL33 ILK ITGA2 ITGA2B ITGB2 ITGB3 LAPTM5 LGALS8 LRRC32 LTBR MAP3K7CL MAPK14 MFSD2B MMRN1 MPIG6B MPL MYL9 NCOA4 NOD2 NOX5 NRGN OST4 P2RY12 PALLD PDLIM1 PDZK1IP1 PECAM1 PF4 PLEK PPBP PPDPF PREX1 PRKAR2B PRKCD PTCRA PTGS1 PTGS2 RAP1B RASGRP2 RGS18 RTL8B S100A9 SCARB1 SELP SELPLG SERPINE1 SH3BGRL2 SIRT3 SLC17A9 SLC26A4 SLC2A3 SMOX SPARC SPN SRGN STX11 THBS1 TLR1 TLR4 TLR6 TNFSF14 TREML1 TREML2 TUBB1 VEGFA VWF WIPF1

Column: 42003_2022_4093_MOESM3_ESM.csv--PanglaoHs_Pluripotent_stem_cells
Caption: efforts, we performed DE analysis on the eight public scRNA-seq datasets presented in Table **1**  Supplementary Data 1
Genes (20): ALPL ESRP1 FGF4 GATA2 HK2 MSH2 NANOG NAP1L1 NCOA5 POU5F1 PRDM14 PRMT8 SOX2 SPN TERF1 TERT TEX19 TRIM32 ZFX ZNF296

Column: 42003_2022_4093_MOESM3_ESM.csv--PanglaoHs_Podocytes
Caption: efforts, we performed DE analysis on the eight public scRNA-seq datasets presented in Table **1**  Supplementary Data 1
Genes (94): ADAMTS13 ADCY1 ADM AIF1L AJUBA ANGPTL2 ARHGAP24 BCAM CCN2 CD2AP CD80 CDH13 CDKN1C CLIC5 COL4A3 COL4A4 COL4A5 CORO2B CRB2 CTNNAL1 DACH1 DES DOCK1 DOCK5 DPP4 EFNB1 EHD4 EMC2 EMC7 ENPEP EPB41L5 ETF1 FAT1 FOXC1 FOXC2 FOXD1 GOLIM4 GPRC5A HSPB8 ILDR2 IQGAP2 ITGA3 ITGB5 KANK1 LAMA3 LAMB2 LCN2 LMX1B LOXL2 LRRC49 LUC7L2 MAFB MAGI2 MAPT MERTK MET MYO1D MYO1E MYOC NEBL NLRP3 NPHS1 NPHS2 NPR1 NPR3 OPTN PARD3B PLCE1 PLEKHH2 PLOD2 PODXL PROS1 PTH1R PTPRO RAB3B RHPN1 SEMA3E SEMA3G SH2D4A SLC2A4 SRGAP1 SULF1 SYNPO TCF21 TDRD5 THSD7A TNS2 TOB1 TRIB2 VEGFA WSB2 WT1 ZBTB8A ZFP91

Column: 42003_2022_4093_MOESM3_ESM.csv--PanglaoHs_Principal_cells
Caption: efforts, we performed DE analysis on the eight public scRNA-seq datasets presented in Table **1**  Supplementary Data 1
Genes (42): ACER2 ADGRG1 APELA AQP2 AQP3 AQP4 AVPR2 CDH16 CDO1 CELSR2 CLDN4 FXYD4 FZD1 FZD7 GATA3 GPRC5B HES1 HSD11B2 KCNE1 KCNJ1 KLK1 L1CAM LGALS3 NPNT NR3C2 PDZK1IP1 PELI2 PHACTR1 PTGES RNF186 SCNN1A SCNN1B SCNN1G SLC2A9 STC1 TACSTD2 TBCK TMEM229A TMEM45B TRPV5 TSPAN1 TSPAN8

Column: 42003_2022_4093_MOESM3_ESM.csv--PanglaoHs_Proximal_tubule_cells
Caption: efforts, we performed DE analysis on the eight public scRNA-seq datasets presented in Table **1**  Supplementary Data 1
Genes (76): ABCC2 AGXT2 AK4 ALPL AOAH APOE AQP1 ASL ASS1 CACNG5 CLDN2 CRYL1 CYP2E1 DPP4 ENPEP FAH FBP1 FOLR1 FUT9 G6PC1 GC GCDH GHR GLYAT GNG13 GSTA2 GSTZ1 HAAO HGD HNF4A HSD11B1 KHK LRP2 MIOX NAPSA NME4 NOX4 OSGIN1 PCK1 PDZK1 PKHD1 PPIC RBP4 SCIN SERPINF2 SLC13A1 SLC13A3 SLC16A9 SLC17A1 SLC17A3 SLC22A1 SLC22A12 SLC22A13 SLC22A6 SLC22A7 SLC22A8 SLC23A3 SLC34A1 SLC36A2 SLC47A1 SLC4A4 SLC5A1 SLC5A12 SLC5A2 SLC5A8 SLC6A18 SLC6A19 SLC7A13 SLC9A8 SOD3 SORD TFF3 TGFBI TMEM106A TTC36 UPB1

Column: 42003_2022_4093_MOESM3_ESM.csv--PanglaoHs_Pulmonary_alveolar_type_I_cells
Caption: efforts, we performed DE analysis on the eight public scRNA-seq datasets presented in Table **1**  Supplementary Data 1
Genes (34): AGER AKAP5 AQP3 AQP5 CCN2 CLDN18 CLIC5 COL4A3 COL4A4 CRLF1 CYP4B1 EGFL6 EMP2 FSTL3 GPRC5A HOPX ICAM1 IGFBP6 KRT7 MEX3B MMP11 P2RX7 PDPN PXDC1 RADIL RTKN2 SCNN1A SCNN1B SCNN1G SEC14L3 SEMA3B SEMA3E SMARCA1 VEGFA
